Source: Rummagene, which extracts columns of genes from supplementary tables. Genes are given as human symbols even where the study used another organism, and not in the table's order.

Genes (16): RPS5, RPS23, PSMD1, RPS19, RPS18, RPS24, C4A, RPS21, C2, RPS13, C5, RPS16, RPS20, RPS15, C3, RPS17
Column: 41598_2017_Article_2174.nxml--Patient; 41598_2017_Article_2174.nxml--Patient_Number
Caption: at low levels comparable to the clivus lines U-CH14, MUG-CC1, and UM-Chor1 (Supplementary Figure **3**)  Expression of HOXA10 in correlation to the localisation of the tumourC1C2C3C4C5S1S2S3S4S5S6S7S8S9S10S11S12S13S14S15S16S17S18S19S20S21S22S23S24

Paper: PMC5435709
